Paper: PMC10767285
Source: Rummagene, which extracts columns of genes from supplementary tables. Genes are given as human symbols even where the study used another organism, and not in the table's order.

Column: MGG3-12-e2277-s003.docx-0-GeneName
Caption: information on these SNVs and InDels is listed in Supporting Information Tables S3 and **S4**  Supplementary Table 4  Click here for additional data file
Genes (48): DCP1B NOL10 ZFPM1 SYNE3 TMPRSS13 TMEM184A PIDD1 MMP12 WDR33 OR11G2 AR GFI1 DEFB132 RNF212 TBX19 TRAK1 DCHS1 PKD1L3 IST1 PDCD6IP EPB41L4A DGKI DEFB126 RIN3 KRTAP5-5 UHRF1 HSPBP1 PRDM2 AFAP1L2 CCDC66 NOP16 CNDP1 SRA1 ELOB AFF3 SH3BGR MORC1 FAM184B MSH3 IQSEC1 MAGI1 KCNN2 VSTM2A ZNF148 DGKK MICAL2 VPS11 REC8

Column: MGG3-12-e2277-s001.docx-0-genename
Caption: respectively. Detailed information on these SNVs and InDels is listed in Supporting Information Tables **S3**  Supplementary Table 3  Click here for additional data file
Genes (40): OSBPL3 SEC22B CGREF1 GPRIN2 FAM174B GANAB DNAH12 PDE4DIP TEAD1 WDR87 ITPR3 ANO5 GLYR1 PEBP4 KRTAP1-1 HLA-DQB2 STARD9 AHRR NOL10 PRIM2 SLC2A3 SPEF2 ABCA7 LVRN LPA MUC20 DPH1 SNX19 CA5B KRTAP9-2 MED15 RBMXL3 SUN1 MAMDC4 CACNA1B SERPINB11 IGFN1 DMPK STK10 ZBBX
